Source: Rummagene, which extracts columns of genes from supplementary tables. Genes are given as human symbols even where the study used another organism, and not in the table's order.

Genes (13): FABP1, ELOVL6, SCD, UXT, FASN, FOXO1, SREBF1, LIPE, DGAT1, CD36, RPS9, MRPL39, PNPLA2
Column: v1.xml-Table_1-Gene

Paper: PMC13603759
